Paper: PMC7933519 (part 7 of 7)
Gene lists read by software from the paper's tables and supplementary files (Rummagene). Names were converted to human gene symbols, whatever the organism studied; row order is not kept.

Column: Table_1.XLSX-1s-Unnamed_2
Caption: and ST trials, identified a list of 7,612 significantly differentially methylated CpG positions (DMP’s) (**Supplementary Table 1a**)  Click here for additional data file
Genes (1207): PRKG1 FLOT2 KLHL1 HNMT COMP DMRT2 VIM CRABP2 ADGRG1 DHX35 MBNL1 SLC38A3 UNC5C LDB2 EN2 SEMA3A PRDX1 BNIP3 STMN3 SEMA5A CRIM1 ALK ANO1 GTF2IRD1 IFT54 GFRA2 LDB1 SLC2A1 BMPR1A NTN4 ATXN1 LAMA1 SOX17 PTPRZ1 MYOM3 MYOM2 CXCL14 NAPA ERCC2 FOXH1 DPYSL5 LRP4 ACO2 ARID4A NPAS2 FGF8 TAF4 GHRL CDK6 DPF3 CAPZA3 WFS1 CELF1 ZIC4 RPS6KA3 CSGALNACT1 SGCZ MYH6 PLXNA2 TTC7A DRD2 SULF1 NFIA BMP8B ALX4 CDH2 VASH2 LEFTY2 QDPR FOXB1 PRM1 NEUROD6 RARRES2 MYOZ1 MEI1 SECTM1 ODC1 GJB3 REN RUNX2 MIXL1 CD44 ADM TPM1 PTPRR HSPB7 IGF1R CALML5 BMP7 TCP11 PAX3 GATA5 GABRB2 TMEM100 SGCD TBX5 TLL1 MAP1A HAPLN3 EYS NKX2-4 LGR6 UBE2J1 RP1L1 CRIP2 DAZAP1 NCKAP1 FOXP1 GJC2 RYK ADAM19 PKHD1 WNT9A PTCHD1 FGF12 SKI CLEC3A CDKN1A LHX9 ADAMTS9 DNM2 TCAP MEF2D RNF38 CELSR1 LUM TENM4 FXR1 SPOCK1 DSCAML1 ANO6 PCDHA2 LOXL1 BHLHA9 MMP16 KDM6A SPATA2 MESD OTP CASQ1 NEUROG1 MAN2A1 DACT2 DYM MYLK DAND5 ABCB6 HSD11B1 STAC3 MARVELD2 C2CD3 NFIB OTUD7B SEMA3C PRDM14 TANC2 HOXB3 DLG1 SHC3 NEB ABR LMOD3 EGFL8 FANCA SOX14 TSKU MAP2 NR1H3 RAI1 SPESP1 CITED1 GNB4 CDH22 TENM2 PTPRG ULK1 ITGB3 EZR VIRMA PSME4 FOS JUN CDKN1B KRTAP5-9 GABRB3 MDM4 LMX1A GSTM3 GNA11 TWIST2 FMN2 ATP8B1 HIPK2 PTPN6 DDR1 NAV3 NEBL IKZF1 PDLIM4 TNFRSF19 SNAI1 CXCL12 VEGFA SPHK2 TRIM72 CRHR1 FLT4 PPP3CA KRT9 EGFLAM OSBP2 SMO STRA8 ANGPT2 DLL3 ZDHHC16 HOXA3 PDGFRB ADAMTS18 RB1 FGF2 PAX5 NRTN CXCR5 HES5 STIL DPYSL3 DMD SALL1 COL2A1 AFG2A SLC4A7 HACD1 CTSH TRAPPC9 PRDM15 MAPK12 SLC39A1 FGFRL1 MDM2 CIC ATAT1 ERG NLGN4X APOA1 TBC1D20 NRP1 FEZ2 TTN TGIF1 ZMPSTE24 ACVR1 NRAP FOXK1 ATOH7 MYH7 ZBTB14 TRAPPC2 ARHGEF7 DAG1 SPRR2F MAX LDHA LRRK1 UQCRQ SFRP2 BICC1 BTK ROR1 COL19A1 SCN2A PACRG TRIO TRIP13 WIPF3 LRP5 PPP3CC ERC1 POLE TCF7L2 CHST11 LEPR HYDIN DCLK1 PDGFA TIMELESS LUZP1 PCDHB2 DLG4 DDX1 DGKD TENM3 MITF HFE SRF ZIC1 NEUROD1 DNAAF11 PTK7 AGRN TOP2B CACNA1C PAX8 CRYAB CATSPER3 HOXB2 SERP1 WNT7B KALRN LGR4 UNCX CCBE1 ADAM15 NMT1 YBX2 NTNG2 SYNGAP1 EBF4 COL1A2 TOX ITGA11 THOC5 GRIN2D HLF PTPRO MYH11 OTX2 BNC2 PDE2A LIMK2 FGF9 HECTD1 RBP2 LFNG ARID5B MYO7A SPDYA TAGLN3 BMX SPMAP2 CSRP3 SHH TDRD5 ADGRF5 NFATC2 GPX4 SEC24D TNS3 MPV17 SH3PXD2A PLPPR1 PABPC4 PAQR5 SLC22A16 ASCL4 NRN1 S1PR1 TFEB PITX3 HOXC4 PCDH1 IGF1 KRT34 GPNMB SPEG PHACTR4 CSF1 HSD17B2 SELENOT MMP25 MAD1L1 IGFBP1 SKOR1 EGR2 HBEGF PTK2 FOXA2 COL4A1 CSRP1 PLXND1 ZFAT GATA4 MSC LIPA PLXDC1 POPDC3 SCUBE2 KRT85 EXPH5 PRDM16 ITM2B PRDM1 USP2 SPTLC2 SH3PXD2B PLN CSF2 CXADR CUX1 ZFP41 PTPRU MYLIP ALX1 ETS2 TESMIN FSHR EPB42 DPYSL4 ITGB4 TNS2 SERPINH1 NOTCH1 RBFOX1 MMP9 TMEM231 FGF1 GRXCR1 POU6F1 MYBPC2 MYH14 BANP PTPRF HOXA10 ZMIZ1 MYL6 HAPLN1 SMARCD3 HOXA4 SELENON MYOZ2 PDLIM7 NTRK2 SMAD3 MYBPC3 LARGE1 TRIM71 SYT1 KDM2B ECE1 RYR1 TDRD1 SMAD2 WNT3 DCTN1 TLR3 CHRM2 ADAMTS3 SMURF1 LHX5 ELP3 GCNT2 SFRP5 TSHZ2 STOX2 ROBO2 VDR HDAC11 RICTOR PITX1 ZFPM2 BCR MEOX1 COLEC10 SPARC NRCAM C6 ADAMTS2 FAM20C PBX3 INHBB ADAMTSL4 NKD1 HOXC13 PAK1 MAP3K4 ZNF541 DAB2 KLK4 PBX1 APOB TRERF1 GDF7 SLIT2 RUNX1 DVL2 CNTF CLN8 EDNRB WNT4 IFT122 HAPLN2 NOX3 NECTIN2 WNT10A FXN TLX3 SH2B3 PCSK9 TRIM3 RARB SIX6 FRS2 FOXF1 PALLD UGCG MYF6 RFX4 VAX2 NCOA4 SPRED3 IFRD1 MAPKAP1 IRF6 ATP2B4 ELF3 PLXNA4 ANKRD11 CRMP1 ADAMTS5 PCYT1B CFLAR TGFBR2 ARB2A CCDC40 SRC ANGPT1 SLC44A4 DDC CIT SPG7 EDAR TOPORS NR2F2 SEMA3F XRCC5 PHOSPHO1 BFSP1 CHRM3 GNA12 ARSB BAIAP2 MYH15 DNER POSTN KCNAB1 SLC4A10 UPK3A SIDT2 LHX6 KREMEN1 DYRK1A ANKLE2 LGR5 TNFRSF11B PCDHAC1 SOX15 SNPH CCNB1IP1 GABRA5 ADGRL2 RBFOX3 GRHL3 MEF2C EPHA2 INSR MYOM1 NAV1 THY1 GLRX5 USP7 PDLIM3 INVS CACNA1H ANK2 SIAH3 AACS IQGAP1 NTF3 NRG2 PHEX GRIN1 BIN3 SRRM4 SMOC1 WWTR1 CALM2 HMGA2 ABAT SH3GL1 MTOR FEZF2 CELF4 KIF16B NDUFV2 PRRX2 CCKBR KIAA1217 PROX1 MYH9 ADGRB1 EPHB2 STK11 SUFU EFEMP1 CCDC154 CASZ1 RAB3GAP1 NXN SLC5A3 BDNF SLC11A2 NFASC FSTL1 DRP2 PDZD7 PLCD1 MAGI2 NRL CNTFR GNAO1 RIPK3 GPD2 BRCA2 ARID4B THRB COL11A2 DDR2 MEN1 CNTNAP2 XIRP2 PAX6 EXTL1 CRYBA2 PTH1R HESX1 LAMA3 LSAMP ARK2C ZNF148 ROBO1 ALDH5A1 CMIP PHC2 ALDH3A2 EYA3 JAM3 SIPA1L3 WNT5A ADAP2 TRPV4 TACC2 RBM20 SIAH1 ZEB1 TCL1A GATA2 GPM6A VPS52 CYP26C1 EBF1 ODF2 OSR2 SLC1A2 BASP1 AP1B1 VENTX AMBRA1 SPNS2 LRTOMT LTBP1 RELN TEK E2F8 P3H1 LHX2 LDB3 ANGPTL2 KDR NTN1 SYF2 AKT1 CLMP COL27A1 CDKL1 POU6F2 UPF2 DAB1 HSD3B2 DIP2A CAV1 DNAJB6 IFT25 BECN1 CHRNB1 CRK CRYBB2 CA10 HTRA2 FHL3 SEMA7A FGFR1 DCLK2 WT1 KLHL41 MSI2 SREBF1 SGCG MTR LMX1B FSTL4 IRS2 COL6A3 RTN4RL1 TMOD2 ARID1B PTHLH SEMA4F ESR1 UMODL1 DPCD POC1A PRPSAP2 SLC8A1 CEBPG OSR1 POPDC1 SPRED2 SLC39A13 SIX3 PCID2 RAPGEF3 EVX1 BIK BBS4 NECTIN1 NRSN1 MTHFD1 EBF2 NCSTN SCUBE1 LRP1 RREB1 MATN2 KCNQ2 TBX6 CHODL ENPP1 LBX1 ATP8A2 NTNG1 GFI1B TMEM88 TCF21 SLC2A14 MCM2 NDRG2 GNG12 NR0B1 SOBP TULP3 ZMYM3 COL7A1 BMPR1B GRIP1 SATB1 MPST SCN5A HPCAL4 CCL17 EPHB1 KCNQ1 FZD1 EYA4 ACAT1 ILDR2 ALPK3 PDGFD EML1 HIC1 GLRB CHSY1 HDAC1 RAD21L1 KIRREL3 PLCE1 HLX MIGA2 SUCO CBLL1 RC3H1 TREX1 ISL2 CREB1 ID1 BMP3 CENPF HMGB3 SHISA3 EIF2B2 KIF14 PTGIS HNF4G DHX30 SPDEF NOS3 NPHP3 TSC2 LAMB4 EN1 WNT5B VAX1 DGAT2 TGFBR1 DLG5 SHROOM2 EFNA2 DKK3 DNAAF1 ELN OBSL1 MECP2 CASP9 BCAN MYO1D NPNT TSSK2 DPYSL2 PADI2 DLC1 EID2B ETS1 OCA2 SNTG2 RFX2 MYO18B NME5 LYL1 ABL1 ADCY1 ARF6 NOTCH3 ACTN2 SLITRK5 CAPN2 ZNF3 MYL2 PLCG1 APP CRTAC1 SRI STRA6 EGFR TFDP1 MMP14 PLXNA1 LYAR MOV10L1 IFT140 AGTPBP1 HCK SLC35D1 P2RX5 EMX2 MBD2 CASR CREM ALPK2 ZNF423 REC8 ITGA2 ANKH MB UTRN ENAM SMARCA1 TFIP11 ALDH1A3 EBF3 PLCD3 ZBTB17 COL5A3 CHRM1 PLXNB2 GRIK1 RAB1A MEGF10 CYP1B1 MINK1 SLC9C1 CD34 HEY2 TFDP2 LAMA2 PHF14 STIM1 IL15 CCDC66 CYP19A1 OXT MYT1L IKZF3 PDE6A SOHLH1 DGKG GNAS BCOR SYNJ2 MYCBPAP BCL2 NPM2 BCL11B EDA BPNT2 CDH11 PODXL PCDHA5 EYA2 CYP27B1 CNTN1 FGF17 E2F4 CITED2 HEMGN UBE3A CHD7 SIN3A PAX7 MAP1B ADCYAP1 LPAR1 SH2B2 MSI1 DMTN RBM19 FGF18 KRT15 FLT3 ADORA1 KIF26A SAXO6 SACK1H CNTN3 SOX10 SOCS2 DBN1 ADD2 GBX2 ZFP42 FGF7 SERPINA5 ARHGAP26 ASIC2 LTBP4 FBN2 USH1C ESRRB ZFR CASP14 USH2A SOS1 SMYD3 TBATA BARHL2 CTNNA1 SCTR ZSCAN2 DVL1 SLC34A1 IFI16 ENC1 HNF1A HOXA2 CIRSR TMEM41B LPCAT1 NODAL SOX18 SPINK2 CREG1 MRAS COL1A1 LMNA CALM1 TULP1 SLC6A17 PHGDH AKAP13 RRM2B FANCC ENPEP GPM6B MOSPD3 MYT1 CRLF1 ZBTB40 ADA WNT1 OLFML3 DYSF CEP131 RC3H2 ATF2 NOTCH4 APBA2 NCK2 NKX2-5 AXIN1 NELL1 SMAD6 IL17F NAV2 WDR47 GLI3 SHROOM3 FRAS1 EPHA5 JAG2 RHOBTB3 CAMSAP3 ALPL CACNA2D2 UNC119 PRRX1 TMEM198 SLC17A7 MSX2 CIROZ AQP1 PAX2 NR2E3 BBX HDAC4 ATP11A L3MBTL1 GABRB1 ATXN10 HGF PHACTR1 NR1H4 THBS3 CATSPER4 XYLT1 TACC1 MKX SLC8A3 HOXB13 DAAM2 CFDP1 SLC4A2 PDPN WASF2 WNT11 KAZALD1 SVIL MSANTD3-TMEFF1 MAPK8IP3 PRR15 MBP ADIPOQ RASSF2 MYMK CEBPD HSF1 SIM1 WNT2B SULF2 SMYD1 FGF11 CDH1 MRTFB NPY MCPH1 BTBD3 LAMB1 IHH NSD2 TFAP2A TMEFF2 SLC9A4 LIMD1 LEF1 GBX1 FOXP2 MYO1E MYH3 DRC4 RAB11FIP4 PTPRS SLC38A10 IRX4 BMP5 SEMA4C OLFM3 ARNT2 TRIM45 TLL2 HYAL2 HSPG2 PITX2 WFIKKN2 TP73 DDX10 GFRA1 PTCH1 MYBPHL ZNF516 ADGRA2 TBX21 POFUT3 FGFR2 COL4A4 SOX1 ADAM22 SSBP3 TCF25 SETD2 KDM1B FAIM2 PDILT EGFL7 KLHL40 HDAC9 GLI1 MFSD8 MACROD2 FEZF1 SCRIB RS1 RADIL PDGFB MBD5 GNAI3 GLI2 NASP EPN1 DIAPH2 HOXA9 HEYL ROR2 EIF2B3 ADGRV1 HMX2 RXRA GRIN2C PDE4D HOXA5 EIF2S2 CDK5RAP2 LRP8 ID4 MAOB LRP2 C5AR1 SMARCA4 NEURL1 GSN KRT83 CCDC39 RUNX3 CTSB MYORG UNC45B NMUR2 FOLR1 RAPGEF1 AFDN NLGN1 DCHS1 TCF7 HPRT1 CCDC85C EXT1 ERCC1 PPP2CA TNFRSF1A JARID2 TIE1 NPHP4 HHAT NTRK3 TMEM204 GNB1 ADAD1 OPA1 ARX HAND1 JPH2 DONSON TCF23 TNFRSF11A LAMA5 MAPT CYP26B1 TRPS1 HSPA5 TLE5 FGF14 SEZ6L INPP5K TGIF2 SOX11 SIRT2 SIM2 KCNC1 OXCT1 ITPK1 NRP2

Column: Table_1.XLSX-1t-Unnamed_2
Caption: and ST trials, identified a list of 7,612 significantly differentially methylated CpG positions (DMP’s) (**Supplementary Table 1a**)  Click here for additional data file
Genes (595): MYOM1 SMO CAPZB PACSIN1 SLC11A2 COL9A1 LBX1 HOXB2 TENM3 ASXL2 NR2F2 SIAH1 LRP1 HOXC4 NYAP2 HAND1 PLXNA4 WNT7B HMX2 ROBO2 SSBP3 IGF2BP2 DRD2 CREB1 CTNNA2 MDM2 STK24 IFT54 EGFLAM SKI ASTN2 ZEB1 LFNG COL12A1 MSANTD3-TMEFF1 SDC2 HOXA5 SUPV3L1 GATA4 ARHGEF15 AFF3 RADIL SUFU ATL1 CYP26B1 PARVA COL6A3 PAX6 PITX2 PML GCNT4 CYFIP1 CDH15 OSR1 STK11 PDPN HOXD8 KRT71 TEK ADAM8 SRF PITX1 SEMA3A PROX1 FRAS1 PRDM1 MAP1B GAS7 CCDC39 PACSIN2 SMAD6 MTOR SGK1 LIG1 LAMA1 MIXL1 LRP4 COL4A4 EXT1 JUN WNT10A PLXND1 GLI2 HOXA4 SEMA3C PARD6B SMAD2 NKX2-5 SPTBN4 APOB NECTIN2 FGF2 MYLK2 PTCH1 TOP2B POPDC1 EPHA2 AQP6 BIN3 CDH18 SLITRK2 CELSR1 FAM20C SIPA1L3 RYR1 SIX3 KRT35 DAG1 MYOM2 NFIB ZBTB17 PHEX FGFR1 ADCY1 PRRX1 SLC34A1 ADGRB1 CYP1B1 DNAAF1 NODAL COL8A1 ZFPM2 TBX6 MINK1 MICALL2 SHANK1 TENM4 MYBPC2 HES5 SH3PXD2B PHACTR4 TGFBR2 FARP1 GNA12 LAMB1 WNT1 PAX2 SHANK3 TNNT2 COL7A1 FOXH1 PTBP3 MAP1A DOCK10 EPHB1 VEGFA EDAR SCN5A CHSY1 IL7 ZIC1 MYO3B MFAP2 NRP1 HPN NTN4 FGF8 LDLR MYCBP2 SOX10 GRHL3 SOBP FLT4 ELN IFT140 USH2A CITED1 TMEM107 KLF7 ZMIZ1 PAPPA2 SPTBN2 AQP1 MTHFD1L MATN2 SRCIN1 HHIP VDR HDAC1 RING1 HOXA2 PTPRZ1 ADAMTS9 AGRN LRP5 CITED2 CDH22 PARVB ENAM MMP16 IQCE MYH7 COL13A1 FMN1 FAT1 COL4A1 WNT9A CDH4 GLI1 ALDH1A3 HIRA WNT3 PAX7 FRY SOX17 TCF7 SHANK2 MMP14 EPHB2 S1PR1 HSPG2 UPK3A HOXC8 SOX13 TBX15 PRDM14 SNAI1 DYNC2I1 ALX4 PLEKHO1 HGF TMEFF2 EGFR ECE1 DCDC2 MBNL1 NTN1 SHROOM3 TIMELESS TMEM231 FOXI3 DNM2 MSX2 SOSTDC1 MYL2 TGM2 HESX1 OBSL1 CTNND2 PHACTR1 MLXIPL DLC1 FOXB1 FRS2 WWOX NPNT PITX3 SPRY2 MYH3 CYP7B1 COL1A1 CELSR2 TGM3 TBCD SLC39A1 PEAK1 MDM4 TLE3 PALLD OPA1 NECTIN1 NIN BMPR1B MYLK SYNPO2L HOXA10 ESR1 HOXA3 SFRP5 VCL RAB23 CDH2 EZR DVL1 SLIT1 SPAST HYAL2 PLAG1 GATA5 LGR4 WNT2B TACSTD2 PXN SLC4A10 EREG FRYL RIPK4 EPB42 NEUROD1 BCAR3 LRIG3 AKT3 CDH12 DLG4 LUZP1 ANKRD11 MYF6 ATP8A2 TULP3 ZNF141 OSR2 KRT16 RB1 NOTCH3 FGF1 BAIAP2 PLXNB1 CSGALNACT1 HPRT1 CDH3 TGFBR1 STRADB KDM6A BTBD3 ID1 PDGFA ADARB1 WT1 ID4 COL6A1 LAMA5 APP FBN2 PARD3 BBS4 SOX18 E2F4 COL23A1 DLG5 SGCD NPHP3 CDH26 TFAP2A VWA2 RARB MYOM3 HOXC13 BRSK2 LIPA CCBE1 SOX11 BCOR CDH11 CDH5 KIRREL3 SMAD3 CCDC40 RYK KLK4 SYF2 WNT11 SLITRK5 MEF2C SHROOM2 TCAP POF1B RXRA CCDC154 PAX5 IGF2BP3 BMPR1A IFT122 TNIK RAB3GAP1 CPM COL6A2 FGFR2 DAB2IP NTNG1 MAP2 PAX3 NOS3 CNTNAP2 EYA4 BCL11B CAP1 LDB1 CDH1 ALX1 TMIE ZNF365 GATA2 ROR2 COMP STARD13 CACNA1C TTN WNT4 NRARP KIF14 HTR2B GNAO1 ADGRF5 PAX8 ABLIM1 STIL LLGL1 NOTCH4 PAK1 FZD1 ALPK2 CRISPLD1 SLC24A4 ATF2 GRSF1 TCF21 NFATC1 DTNBP1 SFRP2 CTTN BPNT2 MFN2 TREX1 ADAMTS16 RRAS CDH20 WDR1 BMP5 BCL2 LHX9 BDNF JAG2 HLX FERMT2 GORAB SERP1 GPM6A CRX LAMB4 KLHL3 SIX6 CTNNA1 SSH1 WASF2 NRP2 FANCC LAMA3 DACT2 FOXN3 OPA3 ARID5B TBC1D20 SNX2 ARHGEF2 NSD2 GRB2 SIDT2 PITPNA LTF RAB1A TBX5 EYA3 ZMPSTE24 IHH CNTF VEGFC SCRIB ITGB3 LAMA2 SLIT2 MYH6 SETD2 MAP4K4 DCLK1 COL8A2 FOLR1 GDF7 CTNNBIP1 ISL2 CTSH EPHA1 LRP2 HOXB13 EPHB4 MYL3 MYH14 EFEMP1 MDFI FGFRL1 CYFIP2 NOTCH1 DVL2 EN1 SOX1 EDA NEUROG1 PBX1 ROBO1 FEM1B MTHFD1 PTK2 DLG1 MAN2A1 RAC1 NRCAM SLIT3 ADM DOCK7 TPM1 CDH13 DKK3 PLXNA1 ANK3 MYO7A GLI3 CHD7 USH1C COL20A1 ABR STRA6 VAX2 RERE FGF9 CASR ITGA2 PDGFRB DCHS1 IER3 SOS1 NUBPL COL14A1 DNAH11 ITGB4 GNAS SEMA3E WWTR1 FGF7 INSR RHOBTB1 EMX2 GREM2 DLG3 MAPK8IP2 TLE5 SRC ARHGEF26 FOXF1 SALL1 RELN SHH EVX2 MMP20 MYBPC3 FOXA2 NCKAP1 ARK2C CRABP2 COL2A1 COL18A1 EPB41L3 PTPN14 BCR ABL1 LMBR1 KDM2B COL1A2 FGF18 DSCAML1 CSF1 HOXB3 HEYL PTPRO MTSS1 NTNG2 HIPK2 NTF3 STK26 ESRP2 DBN1 NLGN1 ST14 LEF1 FBXW4 CDX1 SSUH2 PTK7 WNT5A ACTN1 GBX2 FLT1 TSKU C2CD3 CHST11 FOXO3 HEY2 ACVR1 THRB RUNX2 XIRP2 CREBBP BMP7 MCAM DDR1 HOXA9 POLDIP2

Column: Table_1.XLSX-1u-Unnamed_2
Caption: and ST trials, identified a list of 7,612 significantly differentially methylated CpG positions (DMP’s) (**Supplementary Table 1a**)  Click here for additional data file
Genes (1236): PLPP3 PPP2CB EPN2 FGF6 IL38 WWP2 SOX7 CASR GRID1 GCK PDIA3 PMAIP1 ZCCHC3 BANK1 EPHA5 CNGA1 HACD3 MECOM WNT4 MAPT WNT3 CORIN DAPK1 PXN RAP1GAP USP20 SYDE1 SAMHD1 BNIP3 RAP1GAP2 PRMT2 EPS15 FAM110C HIPK2 SH3BGR GPR55 DOC2B PRKAR1B PEX5L MYORG RAC1 AKAP9 PML GRB14 GRIK1 TGFBR1 ZEB1 SRF ITM2C HSF1 GDF7 ANK2 IHH JPH4 KALRN SELENOK SYNGR1 AKAP5 NAPA PHF14 SLIT2 KISS1 GUCY2D PLAUR SRC ARHGEF16 MBD2 CPLX1 IL15 BAIAP3 TP73 UBASH3A ZNF366 RHEB AKAP12 PFN2 EZR CIDEA MSX2 APBA2 ANO1 SIK3 EPN1 AXIN1 MMP9 EPHA2 JAG2 SH3BP4 SH2B1 CHD7 SOCS2 LLGL2 ARHGEF7 CYP26C1 ARHGEF6 PAX8 EPS8L2 SPATA2 FNTA VAMP1 GRIN2C CHSY1 GPR61 JUP LRP8 CALB2 PP2D1 NPTN MFN2 EDA CTNNA1 ENPP1 FARP1 TTI1 ALPK2 CDH5 AKAP7 MAGI2 RASL10B ADGRA2 FOXA2 NRP1 MUC4 MAP2K2 GCLM SLC8B1 MTCH1 PSMD11 FBLN1 NADK GNAI3 KSR1 SCRIB TNFRSF10B SLIT3 DEPTOR DENND4B TAGAP ARL2 MAZ CFLAR TRIM62 PDE3B ACTN4 MTOR ARHGAP24 PLA2G6 CRLF1 SKI CACNG4 ADIPOR1 TACR2 NCAM1 MPP2 OTX2 AIPL1 CD180 LY6E ARHGAP31 CACNA1D PLEKHG1 DBN1 DNMBP LYPD6B CTSH PLXNB1 MYB DIRAS2 BID NCOR2 DVL1 PRKCB KIF26A VRK2 MOB3B MDM4 NRXN1 L3MBTL1 RAPGEF3 RAPGEF4 RNF216 ARK2C SEMA4C GRIN1 TMPRSS6 HRH1 MCU CCL22 PRKCQ MGLL SMAD3 DLK1 C1QTNF3 CRHR1 PIK3AP1 CHRNA4 ADRB3 TREX1 PPP2R1B ABCC8 KLF14 TP53BP2 SH3BP2 NTRK3 PDGFD ITSN2 ATP2B4 STX1A SCTR EHD3 RRM2B THEM4 SOCS7 SNX6 EPS15L1 NFATC1 GRIK3 NODAL SEMA3A APC FOXO3 TIPE3 VNN1 EDAR CASQ1 APOA1 DOT1L CCL17 PLN SGK3 TULP3 TRAF5 TRIM72 AKAP1 JPH3 IRAK3 GLI3 MYOZ2 PRDM16 NFAM1 IFT122 GPR37L1 HHEX NPHP3 RIPK1 ACVR1 CYP19A1 PLA2G2A ADAM8 PPFIA2 MAP4K3 SULF2 AHCYL1 PTPN1 PAX5 MYRIP TNFRSF1A RASSF2 CDH13 RUNDC3A CDH1 CREBBP WNK2 ADGRG1 CYP7B1 AKT3 SHH CACNA1B FOXH1 SPAAR PCSK9 VAMP2 LGR5 SH3TC2 PTPRS FBN2 TRIM59 AKT1 LRG1 FLT1 FGF2 WNT1 DAAM2 ID1 TLE3 RS1 SOX17 RANBP9 POR PTGIS FSTL4 CHRM2 TBCK MADD PMEPA1 NOS1 INPP5D CACNA1A SSH1 LMO7 CD81 VEGFC C5AR1 CASP8 HHIP GORAB GRM5 RGS14 NOS3 CHST11 NLRP3 ARHGEF17 ZNF423 DYRK1A LFNG CTH PKHD1 SLC4A10 MAP1B STK11 FGD3 SPRED3 FLT4 CTTN PRKCZ TANK KCNB1 GPR143 CPNE1 WNT5B TAFA1 SMAD6 ADGRV1 CSPG4 MAPRE2 LGR4 NLRP6 RYR1 LEFTY2 PSMD14 PPP3CA LRFN2 TERF2IP PAWR HLA-G PLK2 DISC1 GNG7 SMOC2 RUSC1 NRG2 TRAF7 NR0B1 LMO3 OPA1 NKX2-5 SCUBE1 CYP1B1 FXYD2 ARHGEF25 GPC4 ADAMTS3 OPRM1 DGKI BEND6 IQGAP1 PPP2R1A GRIP1 CPLX3 BMPR1B RHOT2 SIPA1L3 MCTP1 CA7 PIP4K2C JAK1 CCAR2 EYA3 PTPMT1 ZFYVE28 TAC1 CAMK2B GPC6 RHOC ARHGEF3 CNTF ADRA1B CELF4 RFC3 P2RY6 PPP1R13B BIK SORCS2 MAP4K4 INPP5K INPP5F DMD CYFIP2 LACRT CNIH2 RC3H2 LTF RGS8 GRAP2 ERN2 PDE5A TEK ADCY8 AUTS2 MAP3K5 HIP1 PIK3R6 GRIN2D TNR FGF18 PSMD1 NME5 DLG2 PRRX1 REL IL17F IL36G MYOZ1 BMP5 OXT TRPV4 PPP3CC C5AR2 SKAP2 TGFBR2 UBE2K SNAP25 TRIM24 SERP1 STIM1 SIX3 NPNT RASGRF1 RBCK1 SYT1 ITPKB STMN3 LRP5 PTK2 ATRIP BRD4 RGS6 LYPD1 CCNY ERCC6 MDFI ESR1 UBE2I PRAG1 KCNG2 EGFL7 ANKS1A BMP7 KCNC4 SIPA1L2 WFIKKN2 TRIB1 SYBU NR1H3 TIRAP CACNA2D2 CXADR HYAL2 TAF2 RALGPS1 GSG1L INHBB ARF6 ITGA2 RIN1 C2CD3 TIAM2 TKFC CAMK2D SLC2A1 UBE2V1 RBMS3 SIDT2 PLCG1 VAV2 SFRP5 IFT140 PSMA8 KREMEN1 PRDX1 MMP14 PRR5 NCDN CDH11 SNX25 WWTR1 GCNT2 LGR6 ARHGEF11 GRIP2 GRIA1 GRIK2 GRB7 CITED1 ARFGEF2 MAP3K13 FANCA CLSTN1 GRM7 BLK CCDC22 ABL1 STARD8 ARHGAP39 CTBP2 DACT3 NECTIN2 TBC1D16 GHRL IL7 IKBKG PDE6A HTRA2 PELI3 ARHGEF10 TAOK3 RGS7 RPA3 SNCA ITPRIP SYNGAP1 PLCB4 FURIN ADGRB1 SYT12 SH3RF2 MAP1A UBTF FGD6 CD40LG FOLR1 HIC1 SEC14L1 DUSP4 TRIO P2RX5 FGF8 NEK6 INVS VWA2 LAMTOR5 PIM3 SLC8A3 NOTCH4 TRAF2 NOL3 FLOT2 IGFBP4 FGF14 HSPA5 TCF21 TSC2 RYK WNT9A HDAC1 CNTN2 GAB1 PDE4A ROBO2 KDR GPER1 CYP26B1 HECW1 C1QTNF1 CD47 BOP1 NCSTN PRDM15 AFAP1 MAP3K14 PAK6 FICD NCK1 CCL26 ROBO1 GRM1 VEGFA UGCG PRR7 DAB2IP SLC9A1 FGF9 ALK BCL2 CACNG3 ANKRD6 ABAT PIK3R5 SEC13 EYA2 RC3H1 MCF2L PDE4D SLC8A1 IGF1 TLE5 MIB2 RICTOR WWC3 MECP2 CHCHD10 FBXW11 ZNF622 POSTN SAG BMP3 REN SHB ELF3 HTT GIT2 SNCAIP CTNND2 PTPRJ GOLPH3 DUSP1 RGS19 OSBPL8 SREBF1 FZD1 NMNAT1 ARHGAP42 HDAC7 GSDME METAP1 NTN1 LRP1 IRS2 ARFGEF3 LEMD2 ANKRD54 CRADD MFHAS1 ZMIZ1 TSLP LLGL1 CSF2 SH2B2 GRID2IP IL10RA RRS1 PIAS4 SMAD2 F3 CHP1 SRI NMT1 BMF PDGFA IQSEC2 TFDP1 KMT5A NOTCH1 NEURL1 IGF1R SHISA6 CACNA1E GRM3 SEMA4D SH3RF1 CACNB3 ECE1 MCC SLC30A8 PTK2B CYP27B1 PDGFB PLEKHG5 DAB2 SOX11 SKAP1 SCG2 HBEGF FSHR ARFGEF1 KIF14 SYN3 RABGEF1 RASGEF1A SH3GL1 ARHGEF10L SPHK2 CDK14 TMEM131L DNM2 CAV1 BANP CNRIP1 INSR CBLC MDM2 CD19 ZBED3 COL1A1 SPRY2 ATF6B FAS CD300A SULF1 RUVBL1 PRR5L PPP2CA RFC5 SYNPO2L GNA12 NGEF MGAT5 FRS2 CDH3 CASP10 ASIC1 IER3 CREB1 RHOBTB1 GAL NEDD4 SKOR1 XDH DLG5 ITGA5 CITED2 OTUD7B ADORA1 AKAP13 NTF3 RPF2 NOD2 IL1R2 NONO NEUROD1 FOXP1 MAPK8IP2 VEPH1 TIAM1 HMGN3 CSNK2A1 FAM107A MAP4K2 SNF8 NOS1AP WWOX ADIPOQ NXN NTNG2 ADCYAP1R1 GPR37 GATA2 SFRP2 PHF20 KIF16B MACF1 GRK6 C3 CHD5 MAPKAP1 CALM2 BRSK2 CSF1 LEF1 TAF3 RUNX1 GMIP SLC8A2 MAML3 PELI2 CAMKMT NACC2 HJV ARHGAP22 DDX3X PHF24 PPP2R5C KLF7 MAPK8IP3 UBR1 TGFA WNT5A BDNF ITPR1 SOSTDC1 DUSP9 CNOT2 LDLRAD4 ATP1A3 SYT7 CAVIN3 MUL1 BAIAP2 FXYD6 CYFIP1 WNT7B TRIM33 TNFRSF19 LGMN TNFAIP3 LRRK1 SIRPA ST18 LRRC4 MVB12B SPATA13 TLR3 RELL1 FGFR1 SNAP47 UBR5 PDE2A EGR2 TRABD2B PLEKHG3 ATP1A2 GPNMB GSTM2 PXDN SIAH1 TNIK TXK RYR3 RGS17 GRM2 DLC1 TNFRSF11A IRF1 GREM2 GRB10 CTNNBIP1 NPHP4 MARCO SOX10 RGS3 TFG EPS8 CACNA1C PRKAG2 PAK1 PLEKHG6 MAPK10 SH3RF3 NLGN4Y IRGM NTNG1 PTPRU FCRL3 NDRG2 PRKAG1 ROR1 C2CD2L TMEM204 NMT2 FAM53B PER2 MAP3K4 PRKACB DENND1A DVL2 DAB1 KAT6A TNIP1 HADH SALL1 CPT1A URI1 DDX1 ASXL2 LPAR1 TNNI3K ARAP2 NKD1 JADE1 ARHGEF15 NR1H4 DACT2 NLGN4X FXYD3 CARD8 PLK3 GRIK4 WWC2 MINK1 ITGB3 APOC3 FEM1B DRC4 GIT1 FAIM2 FFAR2 PIP5K1A ARHGAP10 SP100 ADCY1 RFC4 TRIB3 PHACTR4 LTBP1 GUCY1A2 RNF183 SEMA5A SELENON PDE11A GNAS SHANK2 P2RY1 PRKCE TMBIM4 FGF7 CHN2 LRRC7 FGD2 PIP5K1C NBN TCF7L1 MRAP CD46 GRK5 DUSP26 NMB ARAP1 GATA5 FGFR2 SMO SOS1 PTCH1 RAB11FIP1 DLG4 DMTN RASAL1 LEPROT CAMTA1 SUPT16H GPC1 GDPD5 PACSIN2 JUN NLGN1 LATS2 GLUL ADCYAP1 WTIP RPH3AL CHN1 DNM1 EPHB1 PDK2 MYO1C LANCL2 LRRC4C ITPR2 ARHGAP26 POPDC1 DAND5 MAPK11 MAGI3 FPR2 SHC2 DLG1 CD86 VSNL1 TRAP1 THY1 BCL9 SRGAP3 RNF220 KCNMB4 EIF3A PROK1 NTRK2 PLA2R1 DCDC2 CBLB COL2A1 APP RB1 SH3KBP1 ARHGAP25 SPRED2 MAPK8IP1 SMARCA4 DPP4 DBH DKK3 NTSR1 PADI2 CCBE1 ZIC1 KCTD8 TRIP10 STX3 DAXX MAP3K8 ATP6V1C2 KL IGFBP1 CUX2 HOMER3 LMNA TMEM100 TRIM39 DTX1 SHANK3 GRIA2 IRAK4 CCND3 TCF7L2 TFDP2 RNF213 CLOCK CRABP2 FGD4 ANGPT1 GRM4 EREG JRK NPLOC4 CDC73 HFE DRD2 STRADB RAPSN NUAK1 IFT54 GRB2 RIMS3 CMTM3 TSPAN5 NLK BCR RHOQ GSN KIF7 PSD2 PREPL PTK7 MID1 SECTM1 JCAD SHANK1 SEZ6L HIF1AN MEF2C NLRP12 EYA4 ATP2B2 TRIM40 PNKD PIK3R1 GLP1R EGFR TMOD2 NPR1 PLCE1 DAG1 SH2D1A SORBS3 CAPN10 BMPR1A TERT PRRT2 NFKB1 ADCY5 TELO2 BACE1 NOTUM ZAP70 RFX4 GLI1 THBS1 MMRN2 ZC3H3 FGF1 NCK2 GATA4 ARHGAP36 PYCARD TNK1 UBE3A PLIN5 PTPRR SEMA7A FAM20C GRIA3 DUSP7 TESPA1 BICC1 PDGFRB TGM2 RGS12 DTNBP1 MAML2 FXN ARRB1 PRNP CRTC3 RAB11FIP5 LTBP4 RHBDF1 CXCL12 BST1 RIPK3 RUNX2 FKBP1B DLG3 AACS PTPN6 MEN1 CCL13 RRAS TRAF1 WNT11 LAMA2 AVP TAX1BP1 ARHGAP40 CRK RORA SH2B3 KCNJ10 RELL2 UBE2O ARHGEF28 NRARP IGFBP6 CYLD EPHB2 RASA3 RHOF PRDM14 JPH2 SMURF1 BMP8B MBD5 DUSP22 RAB3GAP1 SPTBN1 IQSEC1 ZMPSTE24 TMEM198 LRP2 KANK1 DIXDC1 PTTG1IP HEY2 TAF4 MGRN1 LMCD1 RPTOR GRAMD4 SLC2A2 LRP4 SNAI1 TMEM33 WFS1 DEPDC7 STAMBP NOTCH3 TNKS2 ATP1A1 NUMA1 FGF17 CGNL1 CALM1 PSD RALGAPB C1QBP MCF2L2 TSKU ACTN2 ATP2A3 LIMD1 GNAI2 HGF PSD4 GRIA4 TMEM88 DRD4 RIT2 OXCT1 PEAR1 TCP11 ARHGAP15 PRKCH PTPRO FSTL1 SORBS1 CSNK1G3 CYTH1 RELN PREX1 FGF12 CDH2 ARHGEF2 SIGIRR NOD1 BECN1 GRK1 ARHGEF26 FAM162A HTR2B RBX1 RHBDF2 CD44 SPPL2B HES5 RNF19A SELENOT CDC37 GARNL3 SOCS1 MAPKAPK3 RAPGEF1 STARD13 SUFU ADA PSME4 FLT3 ROR2 ABR CDKN2AIP HEYL CPEB3 CNIH3 RCAN2 PSMB6 ARHGEF4 PRKCA PSME3 GNAQ

Column: Table_1.XLSX-1v-Unnamed_2
Caption: and ST trials, identified a list of 7,612 significantly differentially methylated CpG positions (DMP’s) (**Supplementary Table 1a**)  Click here for additional data file
Genes (1217): ABAT MCF2L2 TP73 NPHP3 NMNAT1 BMF PSME3 RHOT2 MADD ARAP1 CXADR EYA4 FAM162A SLC8A3 BRD4 TIAM2 LRP8 TAC1 UBE3A SOCS2 NCAM1 IGFBP6 ARHGAP39 ITPRIP ERCC6 LLGL1 PMAIP1 DMD CD40LG EPHA2 KMT5A CYP1B1 VNN1 TMEM88 NOL3 ARHGEF26 COL1A1 GDF7 GOLPH3 DLC1 SEC14L1 NRP1 CELF4 ZMIZ1 PSMB6 RASA3 ZMPSTE24 CTBP2 RAB3GAP1 VEPH1 BID SYDE1 PRKAG2 PYCARD OSBPL8 CACNA1A RHOQ SMAD3 IL36G NLRP3 GCK EPHB2 NBN RHOF GRIA1 KAT6A APOA1 POR GRK5 EDAR RNF220 SH3KBP1 GNA12 DLK1 WNT9A AACS SLC8A1 CDC73 SH2B3 TRIM62 RAPGEF4 GPC1 PLXNB1 CRHR1 HOMER3 ENPP1 PMEPA1 P2RY6 SRGAP3 BDNF PRR7 ITSN2 CMTM3 ARHGEF3 XDH ADCYAP1 GRIP1 SNX25 ARHGAP36 FAM20C SYNGR1 HRH1 PHACTR4 TLR3 GRK6 DACT2 CNTN2 FLT3 GHRL SYNPO2L KREMEN1 CYFIP2 PPP3CA BMP8B TMEM131L BMP5 ZNF366 MYRIP SYBU JAG2 MYO1C PRDX1 CNRIP1 INVS STX1A RPH3AL DIRAS2 LRRC4C CRABP2 GAB1 WWC2 BMP3 ADIPOR1 SPHK2 IRF1 EIF3A RASGEF1A TAOK3 SAG NTSR1 IQSEC2 TGM2 TRABD2B NFATC1 GIT1 CRTC3 MARCO TRAF5 DBH PLCG1 PELI2 BAIAP2 MECOM RNF183 RAP1GAP TRIP10 NPR1 CSNK1G3 FFAR2 NOS1AP CNOT2 WNT7B LEMD2 SMAD6 MAZ NKX2-5 TLE5 PPP3CC CAMK2D MRAP MAP1B GLI1 PRKACB C1QTNF1 CDC37 CCAR2 BST1 GNAS CTNNA1 TMEM100 PDIA3 FBXW11 ACTN2 MBD2 RAPSN MMRN2 TRIB3 CCDC22 JRK MAPK10 SIGIRR CPT1A EPHA5 MYOZ1 DUSP7 SORCS2 UBE2O MOB3B PPP2R1A SOX7 OXT TRAF1 ITGA2 CA7 RICTOR GPR37L1 ALK NMT2 IRGM ST18 CDH13 NLRP6 GNAI2 VEGFA MTOR KL RNF216 HSPA5 RGS8 ARHGAP22 STARD13 MEF2C SPATA13 TP53BP2 MCC GNAQ CBLC LTBP1 KLF14 SCUBE1 BCL9 FLOT2 PIP4K2C TMOD2 PEX5L MAPK8IP3 NRXN1 RGS17 FAM53B ANGPT1 NECTIN2 RUNDC3A DENND4B SEMA3A ALPK2 IRS2 ATF6B MGLL PHF14 JADE1 AVP FGF8 LRG1 SIDT2 DUSP4 BAIAP3 LLGL2 CARD8 PELI3 RBCK1 NFAM1 MIB2 TCF7L1 PRKCE BMPR1A NCSTN PLEKHG1 MAML2 LPAR1 KDR NCDN OPRM1 TRPV4 CXCL12 TRIM72 FAM107A RHOC BECN1 CYP27B1 C5AR1 NCOR2 NAPA C1QBP PTPRU ARHGAP25 FGF17 LRRK1 NLK TLE3 TNFRSF10B PHF24 PTPN6 GRIK4 RAB11FIP1 CCL13 NUMA1 LRRC7 DAAM2 RPA3 CDH2 HSF1 ARHGAP40 NGEF SHC2 UBR5 CAVIN3 TAF4 MINK1 WNT1 TRIM39 TERT TESPA1 DLG2 FGF2 FGFR1 SPATA2 WFS1 RELL1 BMPR1B SH3BGR MAPK11 HTR2B CASP10 CACNB3 KCNC4 CD44 RNF213 ROR1 SH2B2 LYPD1 RFC3 MMP14 EPS8L2 ASIC1 DCDC2 MAP1A FGF14 ARHGEF16 PSME4 UBE2I RHBDF2 PSD SFRP5 NEUROD1 PDE4D ADAM8 RHBDF1 ADCY5 DOT1L PDE11A OXCT1 GRB10 METAP1 CDH1 DRD4 GRIK2 UBASH3A MAP4K4 DLG5 ARHGAP15 DAXX RRAS RFC4 DUSP1 GREM2 CRLF1 PRAG1 GPNMB SHH GRB2 AKAP13 PDGFRB BCL2 P2RY1 PIK3R5 EGFR GORAB CPNE1 BANK1 PCSK9 CTNND2 LGR4 HIC1 VWA2 DNMBP CHRM2 DYRK1A COL2A1 KIF26A TAF2 RYK MCTP1 PLCE1 TGFA TNFRSF1A SYT1 EPS15 FAM110C NLGN4X LRRC4 DKK3 NUAK1 ARHGEF17 ARHGEF10 SEC13 SKAP2 GPC4 OTX2 CASR GAL IFT122 CPEB3 SEZ6L ARHGEF28 GRIP2 NOS1 LEFTY2 IQSEC1 DAB2 TTI1 RRM2B CDH3 PLA2G6 PTPRO ROR2 SMO BLK HECW1 LMO3 TFG CALB2 RGS19 HDAC1 DAB1 ARF6 RALGAPB WNK2 CSNK2A1 SNAP47 LY6E MUC4 MAP3K5 CAMTA1 PTK2 NME5 MTCH1 PLCB4 NOD1 RCAN2 PREPL AKAP5 DUSP26 FOXA2 NDRG2 FLT4 FGF6 PTPRR SH3BP2 PDE2A ADRB3 ANKRD54 KCNMB4 SIPA1L3 CACNA1B PIM3 HTRA2 SLC8B1 PRKCH ZFYVE28 RGS14 RGS12 MCU MAPKAP1 DIXDC1 PREX1 LATS2 TRIM33 GRIN2D PRNP ARHGAP10 TNFAIP3 WNT5B EYA3 CCL17 PSMA8 CYTH1 SAMHD1 MUL1 VAMP2 MACF1 MYORG ANKRD6 HLA-G ABL1 CALM1 PRR5 SLC2A2 PLK3 FGD3 RAPGEF3 PRKCA RAP1GAP2 LYPD6B GATA5 FKBP1B PTTG1IP BOP1 MAPRE2 DAB2IP TACR2 CHD7 PIK3AP1 DAND5 KCNB1 STK11 SALL1 STRADB HACD3 SELENOT SH2D1A ARHGAP24 REL ITM2C PAK6 IRAK3 PSMD1 SYN3 GRM7 DBN1 TREX1 SCTR RUNX1 AKAP1 DISC1 DEPTOR PXDN ADGRA2 ADAMTS3 TANK UGCG PRKAG1 CD180 ZBED3 MAP2K2 IL17F ADCY1 FPR2 PDGFB NLGN4Y MYB DUSP9 IL38 LACRT STMN3 MFN2 RHEB RUNX2 PAX8 DDX1 TAFA1 SP100 WNT5A PDGFA JPH4 LANCL2 NADK DLG3 SH3RF3 GPR61 ADGRV1 TEK HIPK2 GSTM2 JUP IGFBP4 GRK1 GRIK1 PLEKHG6 TKFC NR0B1 HEY2 CHST11 WNT4 TFDP2 CRADD DOC2B MGRN1 JPH2 HEYL EPS15L1 IFT140 INHBB SHANK2 FLT1 GRID1 SLC2A1 SPPL2B CLSTN1 AKAP12 PHF20 GSDME SREBF1 GRM5 ZC3H3 NOTCH4 NPNT LRP2 TFDP1 HES5 DUSP22 CD47 AXIN1 SKI OPA1 ADIPOQ ARHGEF2 PTPN1 PFN2 SOX10 CHD5 ATP2B4 ROBO2 CD300A CCNY SNAI1 HYAL2 SOCS1 SERP1 CYLD GSN ANK2 C1QTNF3 SYNGAP1 PSMD14 TGFBR1 RS1 MAP4K3 WWC3 PROK1 SH3GL1 AIPL1 TAX1BP1 MDM4 FCRL3 NPLOC4 PLN LGR6 CITED2 PIK3R6 TCF21 SLC8A2 SUFU ARHGAP31 HFE SPRED3 SLIT3 SPRED2 RRS1 CAV1 FXN SHANK1 WFIKKN2 CACNA1E KCTD8 IGFBP1 GDPD5 PIP5K1C FANCA CHSY1 GRIA4 MYOZ2 PTGIS CHN2 CAMK2B EREG LRP4 THBS1 VRK2 UBTF TNK1 THEM4 NFKB1 CNIH3 C3 RASAL1 SLC30A8 MDM2 RUSC1 LRP5 SOSTDC1 FICD ELF3 CAMKMT SGK3 CACNG4 CHRNA4 STAMBP KIF14 SCRIB BMP7 RB1 PRR5L GPC6 CNTF CREBBP EZR SMURF1 SKOR1 NKD1 GRIA3 LIMD1 PRRT2 DACT3 TSC2 SH3RF1 TXK CBLB C2CD3 NCK1 CYP19A1 MVB12B LEPROT REN MAP3K4 IHH ABR FSTL4 HHIP TMBIM4 PTPRS LAMTOR5 NOTUM NTN1 ITPKB ARFGEF3 DLG4 IL15 MAPK8IP2 ANK3 DAG1 NOD2 APC BANP CASP8 C5AR2 FOXP1 TRIM24 VEGFC TELO2 PLA2R1 PSD2 ARK2C FURIN GIT2 CPLX3 GPR37 SMOC2 VAMP1 MAPK8IP1 RUVBL1 SULF2 CACNA1C DTNBP1 CRK ARFGEF1 CCL26 CACNA2D2 CYP26C1 KCNJ10 LRP1 TNIP1 AUTS2 IFT54 CDK14 ATP1A2 PPFIA2 NEDD4 PRKCZ CYP7B1 MAGI2 PRDM14 DMTN VAV2 RHOBTB1 CLOCK GRID2IP TBCK CUX2 ZEB1 ABCC8 FRS2 RGS6 RGS7 BIK NR1H4 NEK6 NR1H3 FEM1B FGD4 CHP1 SEMA4C PLEKHG5 FGF9 CGNL1 LMCD1 MAP4K2 ITPR2 KALRN AKAP9 JPH3 ARHGAP26 PDE6A PRMT2 FGD6 AKAP7 RC3H2 RASL10B CSPG4 SYT12 EDA ZCCHC3 GRB7 GCLM ADGRG1 PPP2R5C ARHGEF10L RIPK1 PLA2G2A SIK3 LAMA2 RPF2 SH3TC2 SIX3 RNF19A TERF2IP KANK1 CCND3 MBD5 PTK7 KLF7 RC3H1 GATA2 SRC STX3 CTH MAPKAPK3 PXN ADCYAP1R1 FBLN1 PTCH1 GRIN1 FSHR TNKS2 GARNL3 HDAC7 SSH1 TRAP1 RAPGEF1 CHCHD10 MAML3 GRAMD4 ARHGEF15 RELL2 CACNA1D APBA2 GRM1 ANKS1A ARHGEF7 CTTN LGMN PRKAR1B CD86 SRF DRD2 ARFGEF2 NPHP4 GMIP SKAP1 PDE5A GRM2 MEN1 CYP26B1 FBN2 PML WWP2 MAP3K13 TRIM59 GRM4 ARRB1 JAK1 IL7 BICC1 ERN2 NRARP SELENOK TIPE3 CHN1 PRDM15 CYFIP1 RIMS3 PNKD MDFI DGKI ZNF622 TMEM198 RABGEF1 LRFN2 CNIH2 KSR1 CDKN2AIP GRIA2 SNAP25 CALM2 FAS SLIT2 DLG1 RAB11FIP5 WTIP STARD8 TULP3 PLK2 BCR FOXH1 RASGRF1 APOC3 JCAD PPP2R1B GNG7 NOTCH1 HGF EYA2 FGFR2 PTK2B HJV CITED1 CD19 CDH5 NRG2 ARHGEF11 FNTA GLUL KISS1 ADGRB1 CSF1 TAF3 PRRX1 FGF12 SIRPA PLPP3 TNFRSF11A IGF1 LMNA RIT2 TCF7L2 LEF1 CNGA1 DEPDC7 MMP9 DDX3X ZNF423 TSKU UBR1 SFRP2 NODAL SIAH1 SEMA4D PKHD1 TRAF7 AKT1 EPHB1 OTUD7B LTF ITGB3 INSR ADORA1 RIPK3 MSX2 NLRP12 FGF7 ZIC1 HADH ARAP2 TRIM40 ITPR1 FGD2 SCG2 SRI SORBS1 PAK1 WWTR1 BRSK2 SNX6 WNT11 NTF3 ATRIP PIK3R1 SECTM1 RALGPS1 PRDM16 IER3 GRB14 NTNG1 RGS3 PPP1R13B PSD4 NTRK2 ARHGAP42 SNCA CSF2 FGF18 TMEM33 AFAP1 NCK2 SH2B1 TRAF2 ADCY8 EPS8 APP TSLP SNF8 EPN1 TNR EPN2 PPP2CA TGFBR2 HHEX KIF7 DNM2 SHB DENND1A ANO1 C2CD2L CCBE1 CIDEA ACTN4 PEAR1 DRC4 GLP1R GRIK3 CD81 RANBP9 SELENON PTPMT1 NACC2 PSMD11 GRM3 ARHGEF4 ATP6V1C2 RBX1 FSTL1 JUN PDE4A IL1R2 SHANK3 GPR55 PIP5K1A PADI2 ADRA1B GUCY2D CTSH HBEGF DNM1 VSNL1 SLC4A10 EGR2 PDGFD NPTN IQGAP1 HIF1AN RFC5 IL10RA MPP2 WWOX BNIP3 ASXL2 SEMA5A FZD1 DPP4 MECP2 GSG1L NXN IKBKG GRAP2 HMGN3 BACE1 ARL2 RBMS3 SH3BP4 RELN MGAT5 SOX11 SIPA1L2 ID1 BEND6 TMEM204 GLI3 PAX5 SMARCA4 TIRAP FARP1 MFHAS1 PTPRJ MID1 F3 LGR5 PPP2CB CAPN10 TRIO PDK2 SOCS7 FGF1 RIN1 GPER1 UBE2K NEURL1 P2RX5 SNCAIP HIP1 GUCY1A2 TIAM1 GCNT2 PRKCQ RASSF2 PLAUR PER2 PACSIN2 ESR1 PLEKHG3 DTX1 URI1 TNFRSF19 CACNG3 NOS3 TSPAN5 GATA4 MAGI3 ACVR1 MCF2L ADA ARHGEF6 GNAI3 NMT1 NTNG2 SPAAR CFLAR TRIB1 CREB1 NMB HTT DVL2 SPTBN1 SHISA6 NLGN1 AKT3 ARHGEF25 SYT7 NTRK3 PP2D1 LTBP4 NONO TAGAP CPLX1 PDE3B SUPT16H FAIM2 GRIN2C UBE2V1 RAC1 CCL22 DAPK1 FOLR1 INPP5K IGF1R PLIN5 ZAP70 RFX4 IRAK4 TNIK RORA MAPT THY1 FOXO3 TMPRSS6 MAP3K14 PRKCB INPP5D PIAS4 SORBS3 SPRY2 L3MBTL1 PAWR CDH11 SOX17 SMAD2 SLC9A1 DVL1 GPR143 POSTN CD46 INPP5F NOTCH3 WNT3 SH3RF2 USP20 KCNG2 RPTOR LDLRAD4 EGFL7 LFNG SEMA7A TCP11 CTNNBIP1 SULF1 ROBO1 SOS1 MAP3K8 ITGA5
